Source: Rummagene, which extracts columns of genes from supplementary tables. Genes are given as human symbols even where the study used another organism, and not in the table's order.

Genes (5): BRIP1 TP53 XRCC2 XRCC4 ZNF350
Column: v1.xml-Table_3A-Gene

Paper: PMC2778342
